Gene lists read by software from the paper's tables and supplementary files (Rummagene). Names were converted to human gene symbols, whatever the organism studied; row order is not kept.

Genes (8): ALDH1B1, CCND1, CRABP1, CRABP2, CYP26A1, RBP1, RBP7, TFAP2A
Column: 12943_2015_380_MOESM1_ESM.pdf-0-Unnamed_0

Paper: PMC4491424
